Gene lists read by software from the paper's tables and supplementary files (Rummagene). Names were converted to human gene symbols, whatever the organism studied; row order is not kept.

Genes (6): SLC39A8, PNPLA3, TM6SF2, PCK2, TMPRSS6, SLC30A10
Column: main.nxml--Gene
Caption: It has come to our attention that there are errors in the **Table 2**  The association between 6 independent genetic variants and liver cT1. A linear mixed model was used for genetic associations (levels of significance: p <5 × 10-8)SLC30A10SLC39A8PCK2TM6SF2TMPRSS6PNPLA3

Paper: PMC8055539
